Paper: PMC8476128 (part 2 of 2)
Source: Rummagene, which extracts columns of genes from supplementary tables. Genes are given as human symbols even where the study used another organism, and not in the table's order.

Column: elife-68610-supp2.xlsx-Supplementary_File_2b-Unnamed_7
Genes (849): ZNF611, ZNF587B, ZNF586, ZNF761, TOPORS, MBD3, ZNF816, RLF, ZNF491, HIVEP2, FOXJ3, ZNF454, ZNF621, ZNF440, ZNF322, ZNF860, ZBTB40, POU2F1, ZSCAN30, NR1D2, ETS1, ZHX2, ZNF585A, TP53, ZNF562, ZNF550, ZNF664, ZBTB1, ZNF69, ZBTB7A, ZNF337, ARID5B, ZSCAN25, ZNF813, ZNF354A, MLX, HMGN3, RFX3, ZNF416, ZNF451, ZGPAT, ZNF266, ZSCAN9, ZNF814, CTCF, ZZZ3, KIN, RBPJ, ZNF417, PHF19, REXO4, SP1, MAFG, ZIK1, ZNF285, ZNF784, ZNF214, ZNF331, MNT, TFAP2E, ZNF461, SKIL, ZNF362, SOX13, ZNF329, ZNF281, ZNF350, ZNF609, SREBF2, NFAT5, ZNF585B, ZNF616, ZNF208, CSRNP2, CXXC5, E4F1, ZNF583, RELA, ZNF284, ZNF772, ZNF282, ZNF302, ZNF100, ZKSCAN7, ZNF142, THAP7, TGIF2, CARF, ZNF787, ZNF584, ZBTB49, HIF1A, ZNF441, ZNF223, MZF1, BHLHE41, ZNF564, ZNF91, ZNF385D, ZNF660, CEBPD, CLOCK, FOXK2, ZNF394, ZNF526, ZNF3, ZFP69, MAF, ZNF726, ZNF547, ZNF823, ZNF805, SP3, KLF9, ZBTB6, ZNF512B, ARID3A, HSF1, RREB1, ZNF782, ZNF608, ZNF132, SMAD4, ZNF431, ZNF45, ZFP91, NFYC, SETDB1, ZNF84, ZNF746, ZNF211, BACH2, THAP8, SON, ZNF668, ZBED11, ZC3H8, ELK4, ZNF207, MBD1, ZNF517, ZSCAN31, ZNF407, ZNF837, ZSCAN32, JUND, BPTF, ZNF567, HOXA7, PPARA, ZBTB42, ZNF48, ZNF675, ZNF768, MSANTD4, ZNF552, ARID2, NR3C2, ZNF500, KLF11, ZNF343, L3MBTL1, TBX6, ZNF841, FOXJ2, BMAL1, ZNF212, DNTTIP1, ZNF16, ZNF425, ZNF771, ZNF721, NRF1, ZNF589, HMG20B, ZNF333, ZNF774, ZNF785, ZNF28, HINFP, ETS2, ZNF320, MBD6, ZNF687, LCOR, THAP3, PRDM4, ZFP30, NFATC4, ZNF160, TCF7L2, ZSCAN23, HBP1, ZBTB37, ZFP2, ZNF35, ZNF865, ZNF700, ZNF335, ZKSCAN1, ZNF430, ATF3, ZNF708, ZNF530, ZNF701, FOXP1, KAT7, ZNF707, CREB3, SNAI2, ZNF460, ZNF605, DR1, RFX7, ZNF559, ZBTB8A, MAFF, ZNF671, ZNF845, ZNF226, ZNF184, ERF, KMT2A, ZBTB2, ZNF706, ZBTB24, DBP, ATF1, ZEB1, TIGD5, ZNF224, ZNF808, PRDM10, ZNF503, SP2, ZNF606, ZNF703, ZFP1, ZNF92, MTF2, CEBPG, ZNF169, ZNF543, BBX, VAX2, ZNF7, ZNF737, SATB1, HIC1, PLAGL1, PKNOX1, ZNF274, HMBOX1, ZNF395, ZNF532, ETV6, ZBTB3, HES1, ZFP64, GZF1, ZNF484, ZNF471, STAT5A, NFE2L2, ZNF12, GLI3, GATAD2B, ZNF324, ZNF780B, NFATC3, NR1H2, AHCTF1, ZNF577, ZKSCAN8, ZNF18, BHLHE40, ZNF227, HLX, TEAD1, ZNF736, ZBED4, TIGD1, NHLH1, NR3C1, ZBTB5, ZNF235, NPAS2, ZNF613, ZNF268, KLF3, ARNT, KMT2B, MYPOP, TFAP4, ZNF571, TCF12, LIN54, MEF2A, MBNL2, TIGD6, NCOA2, TBP, ATMIN, ZNF140, SALL2, ZNF880, TFDP1, ZBTB43, ZNF326, ZNF891, ZNF513, ATF7, PRDM5, ZNF506, DRAP1, ZNF749, ZNF680, CEBPZ, POGK, NCOA3, ZNF879, ZNF827, PURA, ZNF426, ZNF74, ZNF316, PRDM2, HOXA2, ELF1, ZNF629, ZNF143, ZNF548, RARB, ZNF428, AEBP2, ZFP28, ZNF704, USF2, DNMT1, HSF4, MXD3, ZNF277, ZNF205, PBX2, FOXK1, ZNF26, ZNF518B, IKZF4, TGIF1, CENPB, IRF7, ZNF319, ZNF777, ZFP69B, ZNF618, ZNF17, KLF16, ZNF510, USF1, ZNF44, TEAD3, CC2D1A, NAIF1, JUN, ZNF181, ZNF468, ZNF614, ZNF780A, ZNF793, ZNF554, ZNF490, SAFB2, ZNF561, ZNF718, MSC, ZNF511, THAP10, GLYR1, ZNF37A, PRR12, ZNF358, ZNF418, ZNF682, ZNF518A, SNAPC5, ZNF776, ZSCAN20, ZNF691, ADNP, CSRNP1, ZNF398, ZNF516, CDC5L, ASH1L, ZNF639, ZNF384, E2F5, E2F4, ZNF318, ZSCAN22, ZFHX4, ZNF155, ZNF75A, SOX12, ZNF607, ZNF597, ZNF33A, ZNF570, ZEB2, RXRB, PCGF6, ZNF462, HOXA9, PRDM15, ZFP37, MYSM1, ERG, ZNF276, ZNF148, ZNF236, ZNF850, SP140L, MAFK, ZNF134, ATOH8, CHCHD3, ZNF485, PHF21A, ZSCAN26, PKNOX2, NFIC, GTF2IRD2B, ZNF641, YY1, ZNF696, ZNF234, FOXO1, ZNF436, ZSCAN18, PREB, ZNF76, ZNF544, FOXN3, STAT3, STAT6, CREBL2, ZBTB48, IKZF5, ZNF549, HIVEP3, PLSCR1, ZBTB45, HIVEP1, HES7, ZBTB38, THRB, ZBTB14, ZNF175, ZNF189, ZNF519, SNAI1, ZNF264, CUX1, ZNF334, ZBTB11, VEZF1, NACC2, ZNF232, ZNF14, ZNF852, ZNF766, ZNF507, ZNF442, ZNF112, ZNF625, ZNF524, ANKZF1, CREB3L2, TMF1, CGGBP1, EBF4, ATF4, SAFB, ZNF30, DMTF1, MEF2D, TCF3, MYNN, ZNF710, ZNF773, GATAD2A, IRF2, ZNF250, ZNF835, ZNF600, ZNF79, ZNF197, SOX17, ZNF446, ESRRA, SPEN, GLI4, FOXO3, THYN1, ZNF225, MXD4, ZBTB34, SRF, ZNF566, ZXDC, ZNF280D, ZBTB47, CXXC1, STAT5B, ZNF480, MXI1, ZNF141, ADNP2, CHAMP1, SNAPC2, ZNF527, NFKB2, ZNF267, ZNF644, GPBP1L1, FOXP4, SNAPC4, ZNF783, POU6F1, XPA, ZNF665, ZNF135, ZNF764, ZNF551, KDM2A, ZNF138, ZNF521, ZNF354C, ZSCAN12, ZNF221, JRK, ZBED3, ZNF445, ZNF253, KLF13, SRCAP, ZNF414, ZNF43, ZNF93, ZNF692, KLF7, ZNF260, TERF1, ZNF136, SMAD1, ZNF317, ZNF529, BACH1, ZFP90, ZNF354B, ZNF296, THAP11, NFKB1, ZNF432, ZNF575, TERF2, ZNF341, ZNF133, REST, ZNF222, ZNF77, ZFAT, PROX2, ZNF790, ZBTB21, ZNF844, ZNF70, ZFP14, SKI, ZNF770, FOXN2, BCL6, NR2C1, ZNF800, TCF15, GTF2IRD1, KLF10, ZNF146, ZNF525, ZNF528, ZNF32, ZNF256, ZBTB46, ZNF558, ZNF799, THAP5, SMYD3, FOXP2, TCF20, THRA, ZNF792, PATZ1, ZNF557, ZNF836, ZNF627, BAZ2A, ZNF83, WIZ, ZSCAN16, NR2C2, TCF7L1, ZNF239, TTF1, AHDC1, ZNF830, ZNF576, ZNF195, RBAK, RXRA, ZNF678, TFEB, ZNF620, ZNF786, ZNF699, ZBED6, IRF9, TEAD2, ZNF202, ZNF654, THAP4, ZNF581, L3MBTL3, NFIB, ZNF391, HOXA1, RELB, ZBTB4, MSANTD3, ZNF287, ZHX3, ZNF174, MBD2, ZNF565, ZKSCAN3, ZNF292, ZNF324B, ZNF300, ZNF493, KDM2B, ZNF347, ZNF438, ZNF662, MGA, ZNF219, ZNF582, ZBTB22, ZNF230, HMG20A, RARA, ZSCAN2, JDP2, ZNF444, AKAP8L, ZBTB16, ZBTB41, NFYB, ZNF615, GABPA, LCORL, ZNF71, ZNF33B, MBD4, ZNF408, ZNF587, ZNF366, NFE2L3, ZBTB25, ZFP82, ZNF497, ZNF25, ARID5A, TEF, GMEB2, ZNF423, NFIX, HSF2, ATF6B, ZNF304, MTF1, GTF2IRD2, TRERF1, ZFPM1, ZNF410, ZNF655, SP110, ZNF672, ZNF669, ZNF626, TET2, ZBTB10, TIGD2, CEBPB, ZBTB17, ZNF283, PHF20, GMEB1, HIF3A, ZBTB44, CENPT, SP4, ZNF717, ZNF512, HEY1, ZBTB26, KLF15, ZHX1, YBX1, ZNF501, ZNF215, PURB, PHF1, THAP2, REPIN1, ZNF439, ZNF502, PA2G4, HOXD8, HOXB2, ZNF775, JRKL, ZNF443, ZNF263, ZNF846, NR1H3, BAZ2B, NFIA, NFATC2, KLF2, TSC22D1, ZNF345, ZNF514, LHX4, ZNF843, ZNF396, ZNF649, GLIS2, SLC2A4RG, TCF4, ZNF791, UBP1, ZNF740, CAMTA2, PPARD, KLF12, NFIL3, MLXIP, ZNF579, ZNF599, PIN1, ZNF697, KLF6, ELF2, ZNF623, HMGA1, DZIP1, THAP1, GTF2B, ZNF596, ZGLP1, ZNF568, RFX5, ZFP62, ZNF619, ZNF420, ZNF580, NFYA, FOSL2, ZNF688, NCOA1, ZNF22, SETDB2, ZSCAN21, ZNF24, ZNF383, ZNF684, ZBED5, ZNF397, ZNF101, ZNF346, ZNF107, NFX1, SKOR1, ATF2, ZBTB35, ZNF251, FLYWCH1, ZNF217, ZNF789, ZNF592, ZNF248, NR2F6, FIZ1, ZFP3, TFCP2, ZNF652, SIX5, ZNF778, ZNF419, ZNF594, ZBTB39, REL, CREBZF, ATF6, ZNF180, GTF3A, SCMH1, SOX18, ZNF429, BRF2, CREB1, ZNF121, CIC, ZSCAN29, MAZ, ZNF34, ZNF470, ZBTB12, ZNF385B, E2F3, ZKSCAN5, SP100, SMAD5, TSHZ1, SETBP1, ZNF681, AKAP8, TRPS1, ZNF496, E2F6, ZNF765, NFXL1, DDIT3, NFATC1, MAX, SMAD3, STAT1, ZNF254, ELK3, TIGD7

Column: elife-68610-supp2.xlsx-Supplementary_File_2b-Unnamed_9
Genes (597): GLI1, GCM1, CREB3L1, ZNF385C, ETV7, ZNF569, PLAGL2, ASCL5, LHX2, GFI1B, MSX2, AKNA, ONECUT2, MXD1, SALL4, ZNF404, ZIC1, ZNF492, SOX8, LMX1B, HOXB7, FOXM1, PAX6, NEUROG2, PDX1, ZNF679, POU1F1, TIGD4, TAL1, LYL1, EMX2, TBPL1, MYC, FOXD1, LTF, DLX5, ZNF578, FOXN4, HHEX, BATF, RORB, IRF1, POU2F2, TCF7, ZNF648, DLX4, HOXA13, ONECUT1, DMRT1, DBX2, ZNF479, NEUROD4, ZNF90, MKX, HOXC6, ZNF677, OVOL2, ZNF19, POU2AF1, MAFA, NR1H4, ALX4, ZNF469, GRHL3, DLX3, IRF8, MECOM, ZBED2, ETV1, PRDM6, EMX1, SIX6, ATF5, FOXO6, IRF5, GLIS1, SCRT2, NKX3-2, NR4A3, NR1I3, RORA, IKZF2, GBX1, PAX2, RUNX1, FOXI2, ZNF488, NR5A1, ZNF831, ZNF124, ZNF667, ZIC2, ZNF573, HEY2, CBX2, SPIC, SIX2, MYCL, FEZF1, ZSCAN4, HOXD11, BMAL2, RBPJL, LEF1, ZNF546, NKX3-1, TFEC, NEUROD1, MYT1L, TFAP2A, IRX3, EPAS1, ZKSCAN2, E2F7, ZNF200, TSHZ3, HAND2, ZNF730, FOXD4L1, HES2, CASZ1, ZSCAN5B, LHX3, RUNX3, CEBPA, LHX8, L3MBTL4, CENPA, NR4A1, LHX5, RFX8, NRL, FOXE3, PAX8, DLX1, NR2F2, FOXF2, FOSL1, TBX4, HOXC10, ZNF653, BARHL2, NPAS4, YBX2, EVX1, ZKSCAN4, ZNF486, MEOX2, OLIG2, ZBTB7B, SOX9, KDM5B, CTCFL, KLF17, OLIG1, TCF21, EGR4, SALL1, GLI2, E2F1, OSR1, SCML4, FLI1, ZNF705A, ZNF473, DLX6, OVOL1, GATA4, BHLHE22, PAX3, CPEB1, KLF1, HOXB9, NR1I2, POU3F3, ESR2, ZNF572, HMX2, TET3, NPAS1, ZNF563, SP140, CREB3L4, SIX3, HAND1, HOXC12, ZNF689, NEUROD6, DPF1, PRDM1, GRHL1, FOXA2, ZNF154, EGR2, SP8, ZNF10, DMRTA1, ISL2, KLF4, BCL11B, TCF24, TWIST1, ZFP42, HOXC8, ZNF624, PAX9, MYOD1, HOXB13, CUX2, MEOX1, IRX6, POU3F1, ASCL2, HES5, ZNF878, FOXC1, OSR2, MYBL1, ZNF555, FOXL1, ZNF676, TBX10, MEIS1, NFE2, PBX1, TBX18, AHR, LBX1, GATA2, GATA3, LMX1A, ETV5, ZNF556, BATF3, ISX, FOXA3, TP63, SOHLH1, DLX2, FOXJ1, TFAP2B, SOHLH2, SP5, ZNF80, FOXI1, SOX6, HSF5, ZNF114, IKZF3, HOXC11, ATOH1, HOXA11, MYF6, E2F8, ZNF540, ZNF732, BNC2, IRX2, HEYL, IRX4, MESP1, TFCP2L1, NR5A2, EN1, MYOG, HOXA4, TLX1, DMBX1, ZNF273, BATF2, SPIB, DEAF1, POU6F2, CREB5, FOXD3, TEAD4, GSC, MYBL2, ZNF257, DPRX, ALX1, HNF4A, ETV3, BHLHA9, ZFHX2, BARX2, MITF, MEF2C, ELF5, FOXR1, ZNF280A, AEBP1, EBF1, ARNT2, FOXS1, TBR1, SATB2, TFAP2C, ZNF474, TBX15, NR4A2, MYRFL, EBF3, BHLHA15, PRRX1, POU3F2, MEIS2, MNX1, ZBTB8B, STAT4, HESX1, ZIM3, ZIC5, FOSB, ZNF367, ZFP57, ZMAT4, ALX3, NPAS3, OTX1, HOXA10, NEUROG3, LIN28A, HES4, PAX4, PPARG, PGR, TSHZ2, ZNF829, TBX2, ZNF705G, CDX1, TBX20, OVOL3, VSX1, INSM2, MYCN, HOXD3, PRDM8, SMAD9, ZBTB20, RAG1, NKX2-3, DMRTC2, DMRT3, YBX3, ZNF280B, ASCL3, ZNF536, ZIM2, FOXH1, RFX2, E2F2, SOX15, RORC, PITX3, GCM2, NKX1-1, HOXC4, SPDEF, FOXE1, PAX7, TWIST2, ARID3B, SKOR2, FOXQ1, MSX1, ETV2, CREB3L3, SOX1, SOX30, MESP2, ESR1, ZNF750, ZNF729, ZNF560, HOXD13, VENTX, DOT1L, HIC2, JUNB, INSM1, MYT1, WT1, FOXL2, TBX19, ZNF487, LHX1, PHOX2A, HOXD9, SOX5, SP9, ZNF713, HOXD4, FOXC2, TET1, NR6A1, FOS, POU2F3, AHRR, ESRRG, EGR3, ZNF233, DRGX, GFI1, HOMEZ, SCRT1, TLX2, RXRG, ZNF574, LBX2, EOMES, ASCL1, ZNF57, HOXB5, KLF5, LHX6, ZNF646, CSRNP3, ZNF85, SOX2, ZNF177, ZNF804B, DPF3, ATOH7, DMRTA2, EN2, CDX2, MLXIPL, TBX3, SALL3, HOXA6, NKX2-1, ZNF20, GATA5, HMX1, ZNF382, ZNF415, RUNX2, PITX2, SHOX2, AIRE, NKX2-5, ZNF628, SCAND3, TIGD3, PBX4, TPRX1, POU5F2, ZFHX3, SPI1, ZNF99, DMRTB1, PAX5, RARG, POU4F2, MYB, NKX2-8, HELT, PEG3, MEIS3, SIX4, SP6, NFE2L1, GLIS3, ZBTB18, SIX1, BARX1, EBF2, MYF5, HES6, ZNF483, POU5F1, ZSCAN1, SOX4, TP73, EVX2, HOXC13, ESRRB, HLF, ZFPM2, POU4F1, SPZ1, HOXB3, RFX6, HOXA5, HOXD10, DMRT2, PLAG1, CXXC4, BCL11A, MYRF, FOXD4, SNAI3, ELF3, MSANTD1, GATA6, NEUROD2, RAX2, ZNF804A, NKX2-6, ZNF98, NKX6-2, PRDM16, KLF14, GRHL2, HOXB4, FOXF1, HMGA2, PBX3, ANHX, PITX1, EGR1, HNF4G, HOXA3, NKX6-3, BCL6B, TBX5, PTF1A, IKZF1, FAM170A, MAFB, ZNF541, HNF1A, ONECUT3, PROX1, PURG, ZSCAN5A, ZNF213, ZNF683, ZIC4, PRDM9, SIM1, HOXB6, HOXC5, JAZF1, HOXC9, ZNF821, ZNF165, THAP9, RFX4, FEZF2, CEBPE, IRX1, ZNF714, ZNF695, IRF4, NKX6-1, LHX9, ZNF66, EHF, LIN28B, FOXG1, IRF6, HOXD1, ZNF534, FOXN1, ZNF311, ZNF610, ETV4, IRX5, SP7, BNC1, ZNF385A, CREM, HOXB8, NKX2-4, PROP1, FOXA1, VDR, NR1D1, GSC2, NR2E1, ISL1, ZNF467, TCFL5, NR2F1, SOX21, SOX7, PRRX2, ST18, ZNF433, SIM2, ZBTB32, ZBTB7C, FEV, HNF1B, FOXD2, NKX2-2, PHOX2B, HOXD12, TCF23, TBX21, MIXL1, TBX1, ARID3C, FOXB1

Column: elife-68610-supp2.xlsx-Supplementary_File_2b-Unnamed_10
Genes (590): ESR2, CPEB1, TSHZ2, PDX1, EGR1, ZNF467, ZSCAN1, RBPJL, MYOD1, FOXA2, ZIM2, ZNF555, RFX8, ZFPM2, GATA5, ZNF713, OTX1, FEZF1, ZIC4, ZNF385A, TLX1, ARID3C, DOT1L, ETV4, ALX1, EGR4, BCL11A, CUX2, CEBPA, PRDM1, RUNX3, BHLHA15, RORB, DEAF1, YBX2, ZNF821, POU3F2, NKX6-1, FEV, HOXC4, HOXB9, POU4F1, PHOX2A, MLXIPL, NPAS1, TBX20, PRRX2, NR1I2, FOXA1, MYRF, ZNF546, TET1, GLI1, ZNF177, ZNF311, NPAS3, ZBED2, DMRTA1, MEF2C, POU2AF1, ARID3B, ZKSCAN4, SOHLH1, INSM1, ZIM3, FOXA3, GBX1, IRF4, ANHX, YBX3, FOXS1, ZNF667, GFI1B, FOXF1, ZNF534, NR1I3, ZNF831, RARG, ZNF90, ESR1, HOXC6, DLX5, ZNF878, TBX5, PAX6, CTCFL, PROP1, ZNF536, CBX2, NR1D1, RUNX2, IRX5, HOXD13, ZNF213, HOXC9, NR2F2, SCAND3, MSX2, ZNF572, FOXC1, HOXB4, ZNF473, FOXC2, NR4A1, HOXD10, IRF1, ONECUT2, BCL11B, ZNF367, HOXB6, ZNF540, LHX2, TIGD4, STAT4, TBX10, FEZF2, HIC2, NKX2-1, POU6F2, PITX1, TPRX1, HMGA2, HOXB7, ZNF829, TP63, NKX2-4, PURG, FOXL1, KLF1, DLX2, NR5A2, SOX6, FOXB1, ALX4, SIX2, TET3, FOXF2, HAND1, TBX15, KLF4, GLIS1, PAX5, FAM170A, MYBL1, PBX3, DLX1, ZFP57, ZNF569, ALX3, NR6A1, GATA3, NEUROD4, FOXD3, ST18, ZNF382, HLF, ZNF57, MKX, ZNF695, HNF4A, TBX2, NKX2-2, SALL4, FOXI1, ZNF404, ZNF19, GRHL1, ZBTB7B, SPZ1, ZNF648, FLI1, HOXA11, ZIC1, NR2E1, ZNF385C, E2F8, ZNF676, DMRTB1, CDX1, SIX4, HES5, ZNF469, ZNF233, ATOH1, TFAP2A, BARHL2, PAX4, SP140, GRHL2, SOHLH2, TFAP2C, EN1, NRL, NKX3-2, LYL1, SPDEF, TAL1, TCF23, LHX9, MEOX2, SATB2, HOXD9, TBX3, BHLHA9, RFX2, DMBX1, EBF3, RFX4, TBX18, BARX1, RFX6, VSX1, CENPA, CREM, PBX1, ZNF114, SMAD9, AIRE, ZNF273, TWIST2, POU5F1, EHF, HOXD12, MECOM, NR4A2, AHRR, KDM5B, PHOX2B, HNF4G, MYF5, HOXC12, CREB5, FOXN4, MYT1, ZNF653, RXRG, MESP1, WT1, MYCN, BATF, TWIST1, JAZF1, ZNF200, POU2F3, MYT1L, ZNF804A, PAX2, ASCL2, MYBL2, FOXE1, ZNF483, DMRTA2, SIM2, DLX3, DPRX, SIX1, HOXA6, TIGD3, ATF5, ZNF80, TCFL5, EMX2, ZNF487, ZFP42, ZNF705A, TBX19, HHEX, GATA6, SCML4, NKX6-3, IRX2, NFE2, MYOG, SOX2, ZNF415, SOX30, TBX1, NEUROG3, HOXB13, ZNF646, SOX4, NKX6-2, ZKSCAN2, ZNF479, ARNT2, IRX3, BNC2, ZNF541, TFEC, OLIG2, HEY2, FOXG1, DMRT3, ZNF573, ETV5, ZNF154, ZNF714, ZNF85, SOX7, ZNF124, ZNF99, MIXL1, AHR, ZNF705G, BMAL2, RAX2, SHOX2, TCF7, NKX2-6, ESRRG, ISX, NR4A3, LIN28B, CXXC4, BATF2, FOXR1, BNC1, BCL6B, MEIS3, HOXB8, PTF1A, CASZ1, IRX1, GCM2, FOXN1, MSX1, SP8, HOXC8, FOXD1, PAX3, HES2, HOXC11, TBX4, NEUROG2, DLX4, PAX7, RAG1, RORA, ZNF732, HSF5, MITF, BARX2, SOX5, OLIG1, TP73, GLIS3, ASCL1, IRF8, EBF1, ZIC5, SP5, LTF, HOXC13, KLF5, FOXM1, ZSCAN4, MYCL, PPARG, POU4F2, EN2, HOXD1, CSRNP3, DPF1, HNF1A, HOXA13, GSC2, SP6, SOX15, MESP2, PAX9, MXD1, DMRT2, ONECUT3, NEUROD2, NR5A1, E2F1, PRDM8, HOXD11, ZNF729, EVX2, ZBTB32, SIX3, ETV3, PRDM6, FOXO6, HOXB5, FOXD2, FOSL1, POU2F2, SPI1, ZNF474, ZIC2, PBX4, ISL2, ZMAT4, SP9, TBX21, ESRRB, MEIS2, HOXA4, FOXD4, CREB3L3, HOXD3, SOX8, ATOH7, OVOL1, AEBP1, ZNF610, ZNF257, TLX2, POU5F2, BATF3, HMX1, INSM2, ZFHX3, PRRX1, NKX3-1, ZNF689, ZNF556, LBX2, GATA2, ZNF66, FOXE3, HOXA10, E2F2, IRX4, SNAI3, PITX2, IRX6, PEG3, MAFB, ZNF492, LHX8, OSR1, NR1H4, THAP9, GLI2, DBX2, FOS, ZNF624, HAND2, MEIS1, LMX1B, DMRTC2, EPAS1, TEAD4, NEUROD6, CREB3L4, HOXA5, SOX21, ZNF98, PGR, ZNF486, MEOX1, ZSCAN5A, ZBTB7C, BHLHE22, POU1F1, DLX6, JUNB, PRDM16, HMX2, SALL1, LEF1, HES4, DRGX, GRHL3, ZNF750, GATA4, ZNF10, ELF3, FOXQ1, MAFA, FOSB, EMX1, FOXI2, LBX1, FOXH1, TBPL1, HESX1, ZNF683, ETV7, MYRFL, ELF5, LMX1A, CREB3L1, ZNF804B, LHX6, OVOL2, ZBTB8B, SOX9, NR2F1, KLF17, MYB, SP7, ASCL5, NEUROD1, ASCL3, EVX1, GSC, SKOR2, HEYL, EGR3, ZNF165, MSANTD1, HOXD4, OSR2, DMRT1, VENTX, NKX2-8, LIN28A, IKZF2, SOX1, VDR, RORC, SIX6, MYF6, HES6, PITX3, ZBTB20, TFAP2B, CEBPE, PLAG1, PAX8, NKX2-3, NKX1-1, HOXC5, ONECUT1, EGR2, ETV2, HOXA3, IKZF3, LHX5, ISL1, E2F7, MYC, ZBTB18, ZSCAN5B, TCF24, EBF2, SIM1, ZFHX2, NPAS4, ZNF560, FOXD4L1, ZNF563, ZNF433, ZNF677, SPIC, POU3F3, GCM1, IRF5, RUNX1, NKX2-5, ZNF574, ZNF20, HELT, ZNF280A, FOXJ1, HOXB3, PROX1, HOXC10, FOXL2, DPF3, ZNF679, GFI1, SCRT2, TFCP2L1, AKNA, POU3F1, SALL3, IRF6, OVOL3, IKZF1, ZNF730, PRDM9, ETV1, LHX3, ZNF628, CDX2, SPIB, TSHZ3, TBR1, MNX1, PLAGL2, TCF21, L3MBTL4, NFE2L1, EOMES, ZNF578
